Source: Rummagene, which extracts columns of genes from supplementary tables. Genes are given as human symbols even where the study used another organism, and not in the table's order.

Genes (898): ABCA6, ABCC12, ABCC9, ACER1, ACKR2, ACP1, ACTL8, ACTRT1, ACVR1C, ADAM21, ADAM30, ADAMTS2, ADAMTS7, ADAMTSL2, ADAMTSL4, ADAP2, ADCY4, ADGRF5, ADGRG2, ADH1A, ADHFE1, ADM5, ADRB3, AFAP1L2, AFF2, AGBL4, AHR, ALDH1A1, ALDH1A3, ALDH3B1, ALMS1, ALOX12, AMER3, ANGPT4, ANKRD30B, ANKRD30BL, ANKRD31, ANXA8L1, AOPEP, APOBR, APOF, APOH, APOL4, AQP1, AQP10, ARHGAP20, ARHGAP21, ARHGAP30, ARHGDIG, ARHGEF25, ARL13A, ARL14EPL, ASB12, ASB18, ASCL2, ASCL3, ASIC2, ASZ1, ATP10A, ATP12A, ATP13A5, ATPAF1, ATXN3L, B9D1, BBOX1, BCL11A, BCR, BFSP1, BHLHA15, BHMT, BIK, BLNK, BMF, BMP10, BMP3, BRSK2, BSND, BTBD18, C10orf120, C10orf71, C12orf76, C14orf39, C19orf38, C1QC, C1QL2, C1QTNF8, C4BPB, C4orf17, C4orf50, C5AR2, CA1, CACNA1C, CACNA1I, CALCR, CALHM2, CALR3, CAMK2A, CAMLG, CAPN8, CAPZA3, CAPZB, CASK, CASP1, CBFA2T3, CBY2, CC2D2B, CCDC127, CCDC13, CCDC141, CCDC144A, CCDC178, CCDC197, CCDC198, CCDC57, CCDC89, CCKBR, CCL4, CCNA1, CCNE2, CCNI2, CD180, CD207, CD300C, CD99, CDCP1, CDH26, CDH8, CDHR3, CEACAM1, CEACAM3, CEACAM4, CEACAM7, CELA3A, CELSR1, CEP85L, CFAP144, CFAP157, CFAP276, CFAP44, CFAP61, CFAP77, CFH, CFHR3, CFHR4, CHRM4, CHRNA1, CHRNB2, CIBAR2, CIMAP1C, CIMIP1, CIMIP2B, CIMIP4, CKM, CLEC12B, CLEC1B, CLEC2L, CLEC3A, CLSTN3, CLTC, CLTRN, CMA1, CMTM2, CNOT9, CNTFR, CNTN1, CNTN4, COCH, COL21A1, COL28A1, COLEC11, COX4I2, COXFA4L3, CPAMD8, CPEB2, CPLX4, CPN2, CPSF4L, CPVL, CRISP2, CROT, CRYBA1, CSH2, CSHL1, CSN3, CSRNP3, CTLA4, CTSZ, CUL3, CXCL12, CXCL14, CXCR2, CYBA, CYLC1, CYP24A1, CYP26B1, CYP2A13, CYSLTR2, DAO, DAPK1, DAPL1, DCAF12L1, DCAF4L2, DDB1, DEFA3, DEFB112, DEFB128, DEFB132, DENND2A, DEUP1, DHRS3, DIPK1C, DISP3, DKK2, DMRT2, DNAAF1, DNAH17, DNAH5, DNAH6, DNAH7, DNAI2, DNAJC16, DNASE2B, DOCK2, DPF3, DPH6, DPPA5, DRC10, DRGX, DSC1, DSG1, DSP, DST, DUOX1, DUX3, DYDC2, DYNLT5, EBF3, ECM2, EDEM3, EDNRA, EFCAB5, EFCAB6, EFHC2, EFHD1, EFNA2, EGF, EGLN3, EIF4E2, ELOA2, EMC1, EML5, ENTHD1, ENTPD1, EPHA8, EPN3, EPO, EPPK1, ERCC5, ERO1B, ESR1, ETV1, ETV3, EXOC6B, F13A1, FA2H, FAM167A, FAM177B, FAM178B, FAM186A, FAM227B, FAM9C, FCRL1, FCRL6, FCRLA, FETUB, FEZF2, FFAR1, FGA, FGF10, FGF20, FGF21, FHIP1A, FHOD3, FMO3, FOLR2, FOLR3, FOXO4, FPGT-TNNI3K, FRG2, FRMPD3, FSIP2, FUCA1, FUT1, GABRB2, GABRD, GABRG3, GABRR1, GAD2, GALNTL6, GARIN1B, GARIN3, GBP6, GDF9, GFRA1, GIMAP7, GJA5, GKN1, GLRB, GLS2, GNAT3, GNAZ, GP2, GPAT2, GPD1L, GPR143, GPRIN3, GREB1, GRHL2, GRHL3, GRIA2, GRID1, GRID2IP, GRIN3B, GRM4, GRM7, GRPR, H2AC6, H2AJ, H4C16, H6PD, HAPLN2, HAS1, HAS2, HAUS3, HBZ, HELZ2, HEMGN, HEPHL1, HEPN1, HGF, HHAT, HHIPL2, HK2, HLA-DRA, HMCN2, HMX1, HNF1A, HOXB8, HRCT1, HRG, HRH3, HRNR, HS3ST4, HS3ST6, HSD11B2, HSD17B3, HSD3B1, HSD3B2, HSPA12B, HSPA6, HTR1F, HTR2B, HTR5A, HUS1B, HYDIN, IBSP, ICAM2, ICOS, IFI35, IFNA4, IGFBP2, IGFBP4, IGFBP7, IGSF11, IGSF23, IL18R1, IL1RAPL2, IL24, IL2RA, IL33, IL38, IL40, IL5, IL6R, IMPG1, INHBE, INSL5, INSYN2B, IQCF1, IQCH, IRGC, IRX2, ISM2, ITGA2B, ITGAD, ITIH6, ITLN1, ITM2A, IZUMO3, IZUMO4, KANK4, KANSL1L, KCNA10, KCNAB1, KCNE3, KCNH7, KCNJ15, KDM4C, KHK, KIAA0825, KIR2DL4, KIRREL3, KIT, KLB, KLF11, KLF8, KLHL14, KLHL30, KLK13, KLK2, KLRC1, KNDC1, KPLCE, KPNA7, KPRP, KRABD1, KRT16, KRT40, KRT79, KRTAP10-4, KRTAP21-2, KRTAP29-1, KRTAP4-7, KRTAP5-8, KRTAP8-1, KRTAP9-7, KSR1, L3MBTL4, LAMA3, LAMA4, LAMB4, LANCL2, LCE1B, LCE1C, LCE5A, LCK, LCN15, LGALS12, LGALS8, LGR5, LHCGR, LHX3, LIF, LIG4, LMX1A, LRP11, LRP4, LRRC19, LRRC9, LRRIQ3, LRRTM4, LRTOMT, LYG2, LYLDT1, LYZL6, LZTS1, MACC1, MAGEB3, MAGIX, MAP1LC3C, MAPK10, MAPT, MARCKS, MASP1, MAT1A, MB, MCHR2, MCOLN3, MEAF6, MED12L, MEIS1, MFHAS1, MLC1, MLYCD, MME, MMP13, MMP3, MOG, MPO, MPZ, MPZL2, MRAP, MROH9, MS4A18, MS4A4E, MS4A8, MSANTD1, MSMB, MSMP, MUC21, MUC22, MVB12B, MYBPHL, MYCL, MYCT1, MYH2, MYH4, MYL10, MYO3B, MYOCD, MZB1, NAPSA, NBPF6, NCALD, NDP, NECAB1, NECTIN4, NEK10, NFXL1, NGB, NGFR, NHSL2, NIPAL4, NKAIN2, NKD2, NKX2-4, NLGN4Y, NMNAT3, NOXRED1, NPBWR1, NPFFR1, NPHP4, NPPB, NPSR1, NPY, NR2E3, NRXN1, NTSR1, NUMBL, NUTM1, NUTM2B, NWD2, OBP2A, OLFML2B, OOSP1, OPTC, OR10G7, OR13A1, OR1A1, OR1E1, OR1I1, OR2AG1, OR2G3, OR2G6, OR2T1, OR2T10, OR2V2, OR2Y1, OR4A15, OR4C11, OR4D2, OR4N5, OR4Q3, OR4S1, OR4X1, OR51B5, OR51I2, OR52B6, OR52E2, OR52M1, OR52N2, OR52N5, OR56A4, OR5F1, OR5H2, OR5M10, OR5M11, OR5M9, OR6B3, OR6K2, OR6Y1, OR7D4, OTP, OVOL3, P2RY6, PABPC1L2A, PADI3, PAMR1, PARVB, PARVG, PASD1, PAX6, PCDH1, PCDH11X, PCDH20, PCDHGB3, PCDHGC4, PCDHGC5, PCSK1, PCSK6, PDE4D, PDLIM1, PER2, PFDN6, PFN3, PGPEP1L, PKHD1, PKP1, PLA2G2F, PLCB1, PLCZ1, PLD5, PLEKHG7, PLEKHM3, PLIN1, PLIN4, PLIN5, PLXDC1, PLXNA4, PMCH, PMP2, PNPLA7, POPDC2, POU4F3, PRAMEF14, PRAMEF4, PRB3, PRDM15, PRDM9, PREX2, PRICKLE3, PRIMA1, PRKACB, PRMT8, PRODH, PROKR1, PROP1, PROZ, PRPS1, PRXL2A, PRY2, PSG1, PSG11, PSG2, PSG3, PSG5, PSG8, PSG9, PTCD3, PTH1R, PTPN20, QPCT, RAB33B, RAB3C, RAD21L1, RAD51AP2, RALYL, RASL12, RBM33, RBM44, RBM46, RBM47, REG1A, REM1, RETNLB, RFPL1, RFTN2, RGS1, RGS3, RGS7BP, RIBC2, RIMS2, RIPOR2, RNASE7, RND1, RNF144B, RNF148, ROBO2, RP1, RPH3A, RRP15, RXRG, S100A9, S100B, SAA1, SACK1B, SACK1C, SAMD3, SAMD4B, SATL1, SCARA5, SCML4, SCRG1, SERPINA12, SERPINB5, SERPIND1, SERPINI2, SGCG, SGCZ, SH2D1B, SHCBP1L, SHH, SHISA7, SHOC1, SHOX, SIGLEC6, SLAMF1, SLC14A1, SLC16A12, SLC22A10, SLC22A13, SLC24A4, SLC26A7, SLC26A8, SLC28A1, SLC34A2, SLC37A2, SLC4A1, SLC4A4, SLC52A1, SLC5A10, SLC60A1, SLC6A13, SLC6A15, SLC6A17, SLF2, SLFNL1, SLITRK2, SNAP91, SNED1, SOFU1, SORBS1, SORBS2, SORCS2, SOST, SOX18, SOX3, SPAAR, SPAG11B, SPATA12, SPATA21, SPATS1, SPDYE2, SPINT1, SPINT4, SPMIP11, SPRR1A, SPRR2G, SPTSSB, SRGAP3, SSH2, SST, SSTR4, SSX3, ST8SIA1, ST8SIA3, ST8SIA4, STAB1, STAR, STEAP4, STON1-GTF2A1L, STRA6, STX19, SULF1, SULF2, SULT1C2, SURF4, SUSD2, SYNDIG1, SYNRG, SZT2, TAAR6, TACSTD2, TAF15, TAF5L, TAFA4, TAGAP, TAS2R45, TAS2R50, TAS2R60, TBC1D25, TBC1D30, TBX4, TBXT, TCP11, TDG, TENT5D, TERF1, TESMIN, TEX13A, TF, TFAP2A, TFAP2B, TFAP2D, TFAP4, TG, THEMIS2, THNSL2, THRSP, TIGIT, TLCD2, TLCD4, TLE4, TLL2, TM4SF18, TMCO2, TMEM119, TMEM169, TMEM179, TMEM231, TMEM235, TMEM266, TMEM270, TMEM40, TMEM65, TMIGD1, TMOD4, TMPRSS11E, TMPRSS11F, TMPRSS7, TNFRSF19, TNFRSF1B, TNFSF12, TNFSF8, TNXB, TOX, TP63, TP73, TPD52L3, TPRX1, TRARG1, TRAT1, TRDMT1, TRHDE, TRHR, TRIM29, TRIML1, TRIML2, TRMT2B, TRPA1, TRPV6, TSEN2, TSHR, TSLIG1, TSPAN1, TSPAN32, TTC16, TTLL6, TUBAL3, TULP1, TUT7, TVP23A, TXLNB, UBXN10, UCN3, UGT1A6, UNC45B, UNC5C, UNC93A, UPK3A, UTS2, VAX1, VIT, VLDLR, VN1R3, VPS37A, VRTN, VSIG2, VWA5B1, VWA5B2, WDR45, WDR5B, WNK2, WRAP53, XAF1, XDH, XG, XKR6, ZIC2, ZMAT4, ZNF140, ZNF257, ZNF268, ZNF282, ZNF385C, ZNF43, ZNF45, ZNF568, ZNF717, ZNF772, ZNF816-ZNF321P, ZNF843, ZNF880, ZNF883, ZNF90, ZP1, ZPBP, ZXDA
Column: 41598_2018_23045_MOESM1_ESM.xlsx-Summarized-GeneSymbol
Caption: 1C (LCE1C), multivesicular body subunit 12B (MVB12B), and annexin A8-like 1 (ANXA8L1) (Supplementary Table **S1**)  Supplementary Table S1

Paper: PMC5861035
